Paper: PMC6815045
Source: Rummagene, which extracts columns of genes from supplementary tables. Genes are given as human symbols even where the study used another organism, and not in the table's order.

Column: 12953_2019_152_MOESM8_ESM.xlsx-Sheet1-Unnamed_8
Caption: were obtained from the RNA-seq (RPKM cut off ≥0.5) (Additional file 7), of which 397**8**  Table S7. List of 13 differentially expressed genes in DF and SF
Genes (13): ACTA2, ATP2B4, C8B, CCT5, DAZAP1, FGA, GUK1, OGN, OLA1, RPL17, RPS20, RPS26, STIP1

Column: 12953_2019_Article_152.nxml--protein_name
Caption: highly differentially expressed proteins in GCs of bovine DF and SF are shown (Table **1**)  Top 30 highly differentially expressed proteins in DF and SFOGNKNG2MGC143209FGGFGBACTA2SNTB2FGAACAD10NUP107FLOT2C8B4 SVKIF17LPCAT1SIAEC8GFHL1ADRM1SOD2ATP2B4HDGFRP3COL4A4STX7NCBP1GSTZ1GSTM33 SVRAC1RPS10
Genes (26): ACAD10, ACTA2, ADRM1, ATP2B4, C8B, C8G, COL4A4, FGA, FGB, FGG, FHL1, FLOT2, GSTM3, GSTZ1, HDGFL3, KIF17, LPCAT1, NCBP1, NUP107, OGN, RAC1, RPS10, SIAE, SNTB2, SOD2, STX7
